Paper: PMC11815610
Gene lists read by software from the paper's tables and supplementary files (Rummagene). Names were converted to human gene symbols, whatever the organism studied; row order is not kept.

Column: LIV-45-0-s001.pdf-1-rs738409
Genes (9): PRR5, TTLL12, SH3BP1, HMOX1, MCM5, PNPLA3, TTLL1, SAMM50, RTL6
